Paper: PMC3926001
Gene lists read by software from the paper's tables and supplementary files (Rummagene). Names were converted to human gene symbols, whatever the organism studied; row order is not kept.

Column: ncomms3978.nxml--Unnamed_2
Genes (6): TRPA1, NFU1, ST6GALNAC3, MICAL2, MTMR12, OR8B8
